Paper: PMC5370005
Gene lists read by software from the paper's tables and supplementary files (Rummagene). Names were converted to human gene symbols, whatever the organism studied; row order is not kept.

Column: oncotarget-08-16843.nxml--Gene
Caption: Europe/SAS, Saint-Germain-en-Laye, France. All primers used in the PCR reactions are listed in Table **2**  Primers used for PCR and sequencingSTIP1CREB3L1ZDHHC5GPR137CELF1DDIAS
Genes (6): CELF1, CREB3L1, DDIAS, GPR137, STIP1, ZDHHC5
